Gene lists read by software from the paper's tables and supplementary files (Rummagene). Names were converted to human gene symbols, whatever the organism studied; row order is not kept.

Genes (6): FCGR3B, GYPA, NCAM1, CD19, CD14, FUT4
Column: v1.xml-Table_1-Antigen

Paper: PMC8988161
